Paper: PMC12756536
Gene lists read by software from the paper's tables and supplementary files (Rummagene). Names were converted to human gene symbols, whatever the organism studied; row order is not kept.

Column: mmc1.docx-2-Primer
Genes (8): TET2, ACTA2, SP7, SPP1, IBSP, TET1, CNN1, TET3
